Gene lists read by software from the paper's tables and supplementary files (Rummagene). Names were converted to human gene symbols, whatever the organism studied; row order is not kept.

Genes (5): FGF2, IGFBP5, LIF, MMP2, SPARC
Column: v1.xml-Table_1-Abbreviation

Paper: PMC3791922
